Source: Rummagene, which extracts columns of genes from supplementary tables. Genes are given as human symbols even where the study used another organism, and not in the table's order.

Genes (15): FOXB1, MFAP3L, SCN8A, CCDC169, TRMT6, AMPD3, ATG9B, PRRT1, ITGB3BP, AFP, TFB1M, TAF1, ITFG2, JMJD7, IMMP1L
Column: srep11671-s1.pdf-26-RP11-357H14_20
Caption: Supplementary Information

Genes (10): MNX1, TMSB15B, PTH2R, B3GNT5, HOMER2, PATE4, C16orf95, KHDC1, COL4A6, CYP19A1
Column: srep11671-s1.pdf-27-HMGB4
Caption: Supplementary Information

Genes (14): PSMD14, IGF2BP3, SMC4, HAT1, DHRS2, SOCS7, GPAT2, TNFSF10, EME1, SLC5A6, PMS2, MATR3, ZDHHC19, AIF1L
Column: srep11671-s1.pdf-31-MATR3
Caption: Supplementary Information

Genes (16): CALCRL, TAL1, MUC1, SFTPA2, SHROOM3, CFTR, PAPSS2, LONRF3, CFAP95, ZEB2, ERG, HIVEP3, FYB2, KALRN, CCDC39, CAV2
Column: srep11671-s1.pdf-84-LINC00478
Caption: Supplementary Information

Genes (39): B3GALT5, PTGES, ASPDH, OR5M11, NEFL, PATE4, TDO2, CAPN14, TRIM67, TUBB2B, TDRD12, OR2T6, WIPF3, NPBWR1, LY6G5C, ELAVL4, SYT13, ZNF157, HOXA9, NPC1L1, LHFPL1, KRT19, POU2AF3, DLX3, FAM135B, WNT4, FAM186B, RAG2, SSX3, ACAN, RNF183, BRDT, FOXO6, VCAM1, COCH, SNAP91, TRIM9, HS3ST4, CLEC4E
Column: srep11671-s1.pdf-102-KIF5A
Caption: Supplementary Information

Genes (36): ASCL1, KCNH1, BCL2L15, NRCAM, ADD2, SOST, HORMAD1, ELOVL4, MSC, MYO3B, CACNG2, POPDC3, SFRP2, RHBDL3, SCGB1D2, PHF21A, KRT20, PSG5, POF1B, PNLIP, C7orf33, L1CAM, C9, CDHR1, IQCF1, WNT7B, TBX1, PADI3, AKR1C4, ST8SIA5, ACVR1C, BFSP2, PTH2R, KRT23, IGFBPL1, DEFB115
Column: srep11671-s1.pdf-103-LOC727944
Caption: Supplementary Information

Genes (28): AMTN, ATP12A, DPYSL5, FEZF1, CACNA1E, ONECUT2, ZG16B, POF1B, CLGN, CTPS2, FDCSP, GRHL2, ZNRF4, FGFR3, KCNK1, PYDC2, FRG2, KCNG3, OR7G1, TENM2, SATB2, GAP43, MC4R, PRB2, DCHS2, SHD, CFAP251, SLC45A2
Column: srep11671-s1.pdf-104-Unnamed_1
Caption: Supplementary Information

Genes (31): AKR1B10, CCNO, S100A7A, AHSG, RAD54L2, NKAIN1, CARD18, HRG, BMP8B, PLEKHG7, COL9A3, CYP2S1, FGFBP1, CDK5R2, ATCAY, C10orf71, KRT31, GK2, RIPPLY3, SDK2, ALDH3A1, KCNG3, CNNM1, FGF12, EPYC, S1PR5, OR6C76, ZNF770, STK16, PDS5A, TMEM207
Column: srep11671-s1.pdf-105-SLC27A2
Caption: Supplementary Information

Genes (33): GALNT3, MYL10, MCHR1, WNK3, SOHLH1, CXCL11, SSX1, HRH3, KRTAP16-1, PI3, CHI3L1, LEMD1, CTXN3, ADAM23, JAG2, TRIM9, PRAMEF10, ABHD10, FOXL2, CDX1, HORMAD1, CBR1, SGSM2, WNT10A, EDAR, PAX5, KRTAP4-2, C2CD4A, OR4S1, CALB1, PXMP2, KIF1A, C10orf71
Column: srep11671-s1.pdf-106-LOC157627
Caption: Supplementary Information

Genes (31): DSG1, STPG4, MOGAT2, EPHA7, ACVR1C, RUNDC3A, SPRR2G, FOXL2, C10orf90, POU2AF2, CHRNB2, WNT5A, ATP10B, LHFPL3, CHGA, ZNF93, TMEM196, ADAMTS18, CLRN1, CHST13, SYT2, BMP15, FTMT, PHF21B, CSTA, KHDC1, GALR2, SPRR4, MED12L, JUP, CNIH2
Column: srep11671-s1.pdf-107-IGSF11
Caption: Supplementary Information

Genes (34): TMPRSS11B, CDH17, CDHR1, PAGE1, OR4C46, NPSR1, ABCC5, SPRR1A, KLK10, KLK14, ATP1A4, GLYAT, KLK8, FCRL4, PTK2B, NUTM1, COL1A2, ARL14, DLL3, HMGB3, SCD5, PSORS1C2, FAM163A, SPRR3, SDK2, CYP1A2, RNASE11, KLHDC8A, IGF2BP2, POU4F1, ATP4A, TATDN3, OR6V1, CALHM6
Column: srep11671-s1.pdf-108-CNTNAP5
Caption: Supplementary Information

Genes (32): TSHR, ERC2, ST8SIA2, MAGEB2, MIA, GDNF, KRT15, CHRNB3, MAGEA6, TECRL, FTHL17, SPRED3, FOXL2NB, OR2L2, NRIP3, HOXC13, KLHDC7B, KERA, SYT7, LAMA1, CPN2, DNAH8, CHGB, CACNA1B, FAXC, DIRAS2, SERPINB7, LYNX1, MYO3B, ZMAT4, PLAU, DMRT2
Column: srep11671-s1.pdf-109-SNORA65
Caption: Supplementary Information

Genes (32): RASSF6, SCN2A, CACNA1A, SLCO1B3, DSPP, POFUT1, MICAL3, BNC1, COL5A1, ZDHHC20, TMPRSS11F, MAGEA9, DPYSL5, HOXB13, TBC1D21, FHL2, SMCO1, TCAF2, MEST, XRCC2, C6orf15, H1-7, ZDHHC22, CYP19A1, SYNDIG1, FRMD5, FETUB, HS6ST2, GJA10, DMRT3, IL1RN, ABCA13
Column: srep11671-s1.pdf-110-ACTN3
Caption: Supplementary Information

Genes (32): GPR50, GPR45, NLRP7, GDNF, HES6, GNG13, SLC25A51, LRRC27, S100A7, NKX3-2, GLYATL3, NKAIN2, STXBP5L, TAF4B, KCNT1, PNOC, KCNH8, FXYD3, WNT10B, OR5B2, SULT6B1, CA12, LHFPL5, NETO1, RGS21, ZMAT4, ATXN8, BCL11B, SLC9A2, RABL2B, FSTL5, ABCD3
Column: srep11671-s1.pdf-111-Unnamed_1
Caption: Supplementary Information

Genes (34): MKRN3, MRPL57, ANKRD18A, UCHL1, SCML2, LCE3D, TRIM48, TNFAIP6, XG, IGFBP2, KHK, IGFALS, NELL2, DMRTA2, GAGE7, FCRL5, DGKB, TMCC2, HOXA9, STAC2, CTAG2, BEST3, ADAM28, SAXO1, SOX9, CEACAM7, DAND5, COL5A1, SYT5, LAMP5, WDR76, CCDC169, HTR2C, IKBKE
Column: srep11671-s1.pdf-112-SLC1A6
Caption: Supplementary Information

Genes (32): TMEM53, ESS2, WIPF3, TAGLN3, CCN6, TKFC, SEZ6L2, CCL7, GNAT1, JAG1, MAGEA6, TIFAB, TRPM5, SACK1G, WFDC11, DGKI, POU3F2, ZNF80, GDA, IL17REL, TAFA4, TMEM177, TLX1, COL9A1, CDKN2A, GJB7, HEPACAM2, GSG1, MAGEA11, ZNF280B, RALYL, OR5B3
Column: srep11671-s1.pdf-113-CYP26A1
Caption: Supplementary Information

Genes (28): CRABP1, RALYL, PAQR9, CHAC2, EEF1A2, COMP, SERPINB12, UGT8, GCNT3, ACTL6B, SCN10A, HOXA11, STEAP1, MMP10, PTPRN, KLHL13, OR51S1, LOXL2, HOXC11, NIPAL1, DLX2, NTMT2, UBE2QL1, FOLH1, CDSN, HOXD9, MPPED1, FZD3
Column: srep11671-s1.pdf-114-VHL
Caption: Supplementary Information

Genes (35): IGSF1, CCR8, OR2B6, RPL3L, SNCB, SSTR5, VSNL1, PKP3, NEB, PITX2, GABRG3, NGB, C1orf159, GRIK3, H1-6, CRCT1, FAM111B, RNF17, GCLM, DNASE1L2, FRK, FABP9, PLEK2, KBTBD13, BAGE, JAKMIP3, DST, SPRR2D, BOLL, ZFR2, BCAS4, KRTAP13-3, RPP40, RHCG, SCN5A
Column: srep11671-s1.pdf-115-CPA2
Caption: Supplementary Information

Genes (31): COXFA4L3, TGM6, FGF8, SOX15, ST18, KCNU1, EPHB2, DST, KCNK2, PLOD2, STMN4, MTNR1B, PERM1, NHERF1, ZNF492, SPMIP7, TTC22, MIXL1, HECTD2, KRT80, ZNF430, SLC2A5, MYCL, SSX4B, GUCY2D, SYPL2, SPRR2D, FCRL5, UBD, CLHC1, KRTCAP3
Column: srep11671-s1.pdf-116-CYP27B1
Caption: Supplementary Information

Genes (36): CLDN1, UMODL1, OR5H1, NRXN1, MUCL1, OR13C8, PTPRZ1, SPRR2E, KRTAP3-2, SCN8A, PRRX2, GATA4, CREG2, SMCO2, COL19A1, VWDE, MAGEA2B, CYP2C9, BICDL1, SBK1, OR2B2, OR5A2, TENM2, SEMA4B, HS3ST6, MARCKSL1, SLC35F3, ZNF667, ERICH5, DEFB103B, SOX4, BEND6, CYP4F11, LKAAEAR1, CSN3, ZNF703
Column: srep11671-s1.pdf-117-ZNF99
Caption: Supplementary Information

Genes (40): TFAP2A, MARVELD3, ADH7, ERVV-2, SPACA7, FOXG1, OR4D9, LCE1C, YBX2, AFM, BSND, GPR15LG, ZSCAN10, CXCL9, GRHL2, COX5A, LRRIQ3, GIN1, A2ML1, GABRA5, UMODL1, CILP2, VWDE, CEL, BSPH1, GABRR1, MRAP2, VPREB3, NTRK2, SOHLH2, AKR1C4, MSX2, ZYG11A, APOBEC1, FOXI1, TSKU, HNF4G, MSI2, TUBB8, CHP2
Column: srep11671-s1.pdf-118-CABP7
Caption: Supplementary Information

Genes (34): PLA2G4D, OR13H1, CHRNA6, PLXNB3, GNAZ, DMBX1, DAPL1, ABCC5, GUCA1C, ADH7, TEX30, THOC3, CFAP74, ZNF280A, AIPL1, NMNAT3, CEL, GCGR, CAMK2N2, SLC8A2, STEAP1, CASP14, GSDMC, KRT83, ZNF488, BMP8B, PODXL2, GNAS, DCD, UNC93A, ZNF567, TRIT1, MNX1, CAPN14
Column: srep11671-s1.pdf-119-OR14I1
Caption: Supplementary Information

Genes (42): SCGN, NKAIN2, CLDN19, DCUN1D1, CSTL1, MDK, CGB2, HOXB9, CLCN2, ADCY10, OR7A5, CERS3, SFN, RGMA, BEND6, SPRR2B, CYP24A1, SV2A, ERBB2, GCLC, SLC6A2, NALF2, HOXC8, LRATD1, MSI1, UPK1A, MYF5, SPRR1B, SPRR2F, SPDYE1, MUC7, TGM5, GRHL1, ZBTB12, PLAC1, KHDC1, HBZ, FNDC1, HSF2BP, RPL39L, OR10AG1, CHRNB4
Column: srep11671-s1.pdf-120-HOOK1
Caption: Supplementary Information

Genes (44): CAPNS2, HOXD13, TAF4B, OR52E2, ANKRD62, TESMIN, GUCA1B, SLCO6A1, SGPP2, LAD1, SQLE, TROAP, MYO18B, DAZ2, BMP7, USH1G, ATP6V1E2, NTN3, IRX4, SLC22A11, KIF21A, KRT85, ADAMTS14, GHSR, STYK1, GDA, LUZP4, ADAMTS12, RNFT2, SYT14, DLX4, CHEK2, SPTA1, OR4D6, ANKRD22, NRIP3, KCNG1, IL22RA2, B3GNT3, DPH5, CCL25, ABCC5, TRIM45, SLC7A11
Column: srep11671-s1.pdf-121-FLJ46111
Caption: Supplementary Information

Genes (37): IL21, ZNF138, PCDH19, SLC4A9, IGFL4, DDR1, ULBP2, FAM161A, MYH7, PODXL2, OR51E1, MLLT11, EFCAB3, NR5A1, BARX1, IL36G, SLC6A15, CEND1, DSC3, TNFRSF13C, SPRR1A, TP63, C12orf75, LIPI, CSAG3, CIMAP1D, AKR7L, HES2, LHX2, TUBB8, NEB, GALNT14, STAR, TMEM200C, GNG4, GRIK5, UPK2
Column: srep11671-s1.pdf-122-OR51E1
Caption: Supplementary Information

Genes (42): B4GALT4, WDR72, SULT4A1, CSAG2, MFAP2, ZNF695, TFAP2C, LHX5, GAL3ST2, PPP1R14D, RIMS2, FOXD1, BARX2, TRIM72, IL20RB, SRRM3, MMP13, ZNF750, PODNL1, VTCN1, ATF5, KRT83, IL36B, ASIP, TEX13A, KLK6, DEPDC7, KRT13, GDPD2, TDRD5, IGFL3, NHS, CNPY1, TMEM63C, PAQR4, LENEP, C9orf40, SIM2, HCAR1, TMPRSS11A, RALYL, ADAM11
Column: srep11671-s1.pdf-123-GNB3
Caption: Supplementary Information

Genes (38): SMC2, SACK1H, OTOP1, GRHL1, GARIN5B, OR7A5, FHOD3, COL22A1, CXCL10, GJB6, DHRS13, HPCA, HOXD12, GRXCR1, MAGEL2, SMO, TRIM29, TUBA1C, H4C7, TLCD3A, GTSF1L, E2F5, C21orf58, HES6, EPHB1, F13B, TP53TG3, CERS3, KRT17, GABRA3, H1-1, CCDC38, BRME1, COL1A1, DSC1, SLC12A8, TXNDC8, ZNF232
Column: srep11671-s1.pdf-124-Unnamed_1
Caption: Supplementary Information

Genes (41): SBSN, SLC6A15, MTFR2, NDE1, KCTD1, ENTHD1, EGLN3, TRIM2, TMEM171, SH2D5, PCDH19, SEMA4B, CGREF1, SERPINE2, SYNJ2, SPRR2A, CHODL, KIRREL2, CDKN2A, ASCL2, PAGE4, PGLYRP3, OR1I1, CFAP20DC, GRIN2D, SLC24A2, DLX6, COL3A1, GAD1, MAGEA12, OR4D1, PDCD5, CD24, MEGF10, ISL2, C3orf22, TBC1D32, CA9, HMGB2, PKMYT1, SERPINB3
Column: srep11671-s1.pdf-125-UGT1A8
Caption: Supplementary Information

Genes (47): MXRA5, TLX2, SUN5, POTED, LYPD6, MZT1, KCNN1, CCN4, POMK, IL36RN, ACSM2A, CYP2C18, ARHGEF39, TAF7L, LYNX1, MAGEA2B, MPP4, KRT16, KPLCE, SCG5, PTHLH, SLC6A15, ADGRL1, JPT1, OOEP, L2HGDH, CLDN20, ORC1, HOXB7, CHRM4, PRSS1, SH2D6, ZNF714, SNX31, TMPRSS11A, ACTL8, SLC44A5, VSTM2A, GNGT1, TUFT1, MMP1, LRP1B, RIMS2, DSC3, COL5A2, DSG2, RNASE7
Column: srep11671-s1.pdf-126-REG3A
Caption: Supplementary Information

Genes (39): OR7C1, PHGDH, SLC2A5, IBSP, GBP6, GDNF, SPOCK1, MAGEA4, DAPL1, ARHGEF19, SPRED3, NEUROD2, HDGFL1, SOX2, DISP2, CTPS1, LYLDT1, IGF2BP1, TMPRSS11D, ETV4, KRTDAP, KIF19, SLC4A11, CCL26, KCNA7, FBXO27, GAREM2, CCT6A, GPX2, SLC25A21, ONECUT3, CFHR4, NANOGNB, TEX15, HILPDA, RALGPS2, ZBTB8B, FLG, TDRD5
Column: srep11671-s1.pdf-127-GJA3
Caption: Supplementary Information

Genes (41): TRPV4, DIAPH3, TWIST1, NOP2, FAM222A, KRT6A, OR10G3, IL31RA, TMEM184A, ELSPBP1, CLCA4, STRIP2, PNCK, CLDN16, SCN8A, LAPTM4B, ESRP1, TCF19, CRABP2, FAM161A, CBX2, KRT6C, SLC6A3, PTGFRN, ITGA11, POTEB, ATG9B, MAP6D1, KCND2, ALPK2, FRMD6, AKR1B15, ATP5MGL, FBXO5, SYT14, PRICKLE3, CLDN10, IAPP, ETNK2, EMX1, DISP2
Column: srep11671-s1.pdf-128-WFDC5
Caption: Supplementary Information

Genes (41): NOX4, TEX101, ZNF695, OTOP3, MAGEA10, UGT1A6, FBN2, KEL, XXYLT1, OVOL3, WNK2, PPIF, NMU, SLC4A3, GPI, EN1, CDX4, AK4, ANKRD24, LY6D, PRSS3, OR4C16, SORD, TMEM182, PGBD5, EML6, KIF26B, SERPINB4, FUT2, KCNMB2, DBF4B, SRPRB, LYPD6B, POSTN, MAGEB16, SALL4, CELSR2, CNTNAP2, AKR1B10, GMCL2, KCNG1
Column: srep11671-s1.pdf-129-FLJ39080
Caption: Supplementary Information

Genes (39): OPRD1, ADGRF4, MCM3, ASNS, USH1C, TAC4, CEP152, NCS1, KCNQ5, SINHCAF, NEIL3, ITGB8, TEX29, SLC5A6, JPT1, LY6K, CDRT15L2, CROT, LAPTM4B, FAT2, FERMT1, TPI1, MIF, SLC7A1, KLHDC7B, BOLA3, CORT, SIX3, LAMA1, TRIM46, GRIP1, PRSS2, ATP5F1D, LYPD3, HSD17B1, GALNT9, PGLYRP4, HR, OC90
Column: srep11671-s1.pdf-130-FAM132A
Caption: Supplementary Information

Genes (41): NRARP, STAP2, CDH3, COX6B2, LGR4, ZYG11A, CYCS, SPTSSB, NIPSNAP1, DTL, BOLL, SOX21, UNC45A, RASAL1, CKAP4, SLCO5A1, LRATD1, FAP, NECTIN4, SMS, TOP6BL, SUSD4, NETO1, TMEM14A, CAGE1, FSIP2, HOXD10, FERMT1, FAM9C, SUMO2, MXRA5, WDR62, OR5L1, WNK2, GINS3, TMPRSS11E, COA6, SULT4A1, TMEM40, GJB4, WASF1
Column: srep11671-s1.pdf-131-IRF6
Caption: Supplementary Information

Genes (43): CYP24A1, PRIM2, ZNF711, MCM7, B4GALNT1, COQ3, SERPINB5, TMEM237, ACSBG2, ZP3, FAM171B, JAKMIP3, CDHR2, CEACAM20, BMP7, CACNA1B, DUSP9, S100A2, KRT14, SPP1, SLC24A2, GRIN1, PERP, FOXP3, INTS13, CXCL13, KIF3C, NPPC, PKP1, STX1A, PRAME, GPR61, RPL22L1, CYCS, SERPINB13, TWF1, TSSC4, CSMD2, POF1B, GUCA1A, H2AC19, WASF1, SRD5A1
Column: srep11671-s1.pdf-132-BTBD11
Caption: Supplementary Information

Genes (45): FAAP24, RAD51AP2, DSG3, POU3F1, MAP7D2, RRM2, FSD1, MSH2, DDX11, PI15, DSPP, DLG2, SDR9C7, ZNF711, POU6F2, ANP32E, FKBP4, PRDM13, MYCL, BZW2, HOXC10, TRPA1, KCNK12, PRSS27, GPR19, CBLC, GMNN, RAB26, H3C1, MINAR1, ZNF556, APOA1, FAM194C, FGF11, FNDC1, AGMAT, TRAPPC3L, POTED, TFR2, SFXN1, DDN, ENTHD1, PSMG3, CHAF1B, UMPS
Column: srep11671-s1.pdf-133-LOC400706
Caption: Supplementary Information

Genes (41): DLX1, GRHL3, HMGA2, BEND3, AK4, DYNLT2B, KIAA1549L, SACK1C, TSSK1B, OTX1, CCNE2, CXCL14, CNGB3, POTEE, CST1, SIX2, UCN2, HMGB3, RFC3, RUVBL1, MMS22L, TRPC7, RAC3, FSCN1, P3H4, LMNB1, H4C12, E2F8, DDR1, IL22RA1, FXYD3, SACK1A, ETNK2, FOXE1, CHRNA3, TSPO2, LRP12, GAD1, H4C4, ZFP69B, LYPD3
Column: srep11671-s1.pdf-134-POLR2H
Caption: Supplementary Information

Genes (43): ZNF146, OVOL1, TYMS, KRTAP19-1, SLC25A48, RBBP8, GJB3, TMPRSS4, C12orf56, TTF2, ALX1, NLN, DONSON, IL4I1, FKBP4, MRPL3, SLC1A4, CABP2, PAK6, GAL, LRRC14B, SLC5A12, F12, OR4M1, TMTC3, LRRC15, ARHGEF39, DDX11, LIN9, CNFN, OCIAD2, HPDL, GPT2, MCM7, PAIP1, RUMY1, FIGNL1, IGSF1, SNRPA1, GPRIN1, HOXD11, CHRNA5, MELTF
Column: srep11671-s1.pdf-135-SKP2
Caption: Supplementary Information

Genes (45): SMARCB1, PMAIP1, VANGL2, TUBB8, ITPKA, H2AC6, THBS2, CCDC150, CTPS1, ADGRB2, KIAA1549L, BMP8A, KRT5, NRARP, CABYR, MAPK8IP2, TUBB3, FBLL1, CKMT1A, SYT12, CSE1L, CLCA2, CDK5R1, ADAM12, MCM10, CAD, SULF1, XDH, ACTL6A, PTTG2, GART, OR4K14, BSX, TP73, SLC6A8, MELTF, KRT6B, PIF1, SRRM3, SKA3, ZNF786, EPOP, MTCL1, KIF20B, RNASEH2A
Column: srep11671-s1.pdf-136-SLC5A6
Caption: Supplementary Information

Genes (38): CCDC138, FJX1, PLPP4, IQGAP3, MPHOSPH9, ZC3H8, PPP2R2C, ABCA12, BMP7, XPO5, HAPLN3, NHS, SLC5A5, IGF2BP3, STRBP, EPN3, BDH1, DHFR, CCDC34, TFAP4, GPRIN1, ADAMDEC1, CDCA7, CKMT1A, DSP, KIF22, IGSF9, MCTS2, ALDH18A1, EXOSC5, THBS2, DUSP14, ZNF273, PRR11, DLX5, PIGW, ANKRD23, DDIAS
Column: srep11671-s1.pdf-137-COL7A1
Caption: Supplementary Information

Genes (46): KLC3, DCAF13, HOXA13, STMN1, KRT75, TMPRSS4, NRTN, ZFP64, CDC7, SHOX2, MARK1, SPATA24, PPP1R27, SMC2, MMS22L, TENM4, H2BC21, ESPN, SLC7A5, FOXP3, CDCA7, MAGEA1, XPO5, TONSL, TBC1D31, KRTAP20-1, TMEM201, CENPN, NUDT1, E2F7, RCC2, MARS2, MYO19, TNS4, TOPBP1, MTERF1, IGFL2, DSP, MAP7D2, MIX23, SACK1B, DNMT1, HASPIN, DDX39A, NEMP1, PROM2
Column: srep11671-s1.pdf-138-LDHC
Caption: Supplementary Information

Genes (46): PUS7, DCAF13, CABYR, UGT2B15, TMEM40, H3C12, FSAF1, PAX9, HMGA2, METTL8, C5orf46, EDARADD, H3C3, PIMREG, PFDN4, HYLS1, CCDC167, H2AC1, CDC45, DIO2, PNMA6A, UQCC2, DIAPH3, BZW2, HAUS8, CST2, AUNIP, FBXO32, MAGED4B, MSH2, TONSL, MRPL15, NXPH4, KIF20B, CENPO, PLK1, CTSV, FLVCR1, NUP155, NCAPD2, ARHGEF4, PDCD2L, SNRPF, RCCD1, SPDL1, MGME1
Column: srep11671-s1.pdf-139-DNAJB11
Caption: Supplementary Information

Genes (41): SNRPE, CDC25A, OTX1, KNTC1, PFN2, C5orf34, MRPL12, NIFK, SPC25, PIK3R2, PITX1, EIF4EBP1, NCAPD2, ERN2, RHOV, TMPO, COL10A1, ASPM, THOC3, SPATS2, BCL11A, RFWD3, CDC25C, DIO2, SLC6A8, SLC15A1, XXYLT1, CDCA8, WNK2, C1orf74, MRPL13, TROAP, H1-5, RANBP1, HOXA10, CENPH, RAPGEFL1, BRCA2, GJB2, PAX9, TIPIN
Column: srep11671-s1.pdf-140-SNRPE
Caption: Supplementary Information

Genes (49): ASF1B, CHEK2, DEPDC1B, SGO2, KIF15, CENPU, H2BC26, MTHFD2, TNFRSF18, CSE1L, URB2, TEDC2, ZNF367, TK1, GPR87, MARVELD3, CTHRC1, MCM8, EYA2, CCT3, SACK1D, PSMD14, HROB, SACK1F, DLGAP5, SPAST, KCTD1, PYCR1, LRP8, METTL8, IL11, H3C11, DHFR, RAB3B, GREM1, SUSD4, PA2G4, MMP11, DSN1, PDK1, ALOXE3, DEPDC1, ZFP64, CENPN, RRM1, MTHFD1L, CENPO, CDCA4, MACROH2A2
Column: srep11671-s1.pdf-141-CHTF18
Caption: Supplementary Information

Genes (48): RBBP8NL, KIF18A, FANCA, CBX3, H4C8, POLE2, NECTIN1, TRAF7, PITX1, SELENOI, SIX1, CENPI, MEX3A, ESPL1, HSPA4L, GJB5, R3HDM1, H4C9, ANKEF1, CKS1B, ESPN, GMPS, H1-2, B4GALNT4, RRM2, CHAF1A, CCNE2, RUMY4, KNOP1, WDR62, CDKN3, ZIC5, MMP12, SHMT2, SHCBP1, CCDC34, BCL2L10, MTBP, CMSS1, PHF19, E2F7, NAA25, PSAT1, SLC16A1, UCK2, SLC2A1, PLK4, SNRPG
Column: srep11671-s1.pdf-142-ESCO2
Caption: Supplementary Information

Genes (48): H4C4, CHAF1A, MRPL12, CLSPN, BCL11A, SELENOI, NME1, CCNB1, SPAG5, PPP1R14B, PAX6, CCNB2, RFC4, CENPI, RCC2, PAFAH1B3, H3C4, BBOX1, BMAL2, VRK1, RBL1, SINHCAF, WDHD1, HMMR, KREMEN2, OIP5, PPAT, KNSTRN, NCAPG2, ZWINT, STRA6, SLC39A6, CDC20, SIX4, CERS6, RECQL4, MELK, RAD54L, CENPA, BIK, MIS18A, NUP37, CDCA3, SMC4, TRIP13, HPRT1, KIF18B, H4C13
Column: srep11671-s1.pdf-143-PPAP2C
Caption: Supplementary Information

Genes (52): BLM, H2AC25, SNRPE, ASPM, RCC1, HELLS, GGCT, H3C10, DKC1, H2AC13, SSX2IP, HMGA1, NDC80, SORD, NDC1, ECT2, KIF20A, ARHGAP11A, BRCA1, PBK, RAD51, CKAP2L, PAICS, H3C15, BRIP1, SPC24, ATAD2, SNRPD1, MKI67, UBE2T, MCM6, CKAP2, MYBL2, CADM4, ANKEF1, DQX1, FANCI, TMEM158, TIMELESS, SGO1, MND1, GGH, BOP1, BRIX1, GINS4, EXO1, ZWILCH, UHRF1, DBF4, CENPE, KIF4A, CDCA5
Column: srep11671-s1.pdf-144-Unnamed_1
Caption: Supplementary Information

Genes (49): H2AC16, CDT1, H2AC21, NEK2, ESCO2, RMI2, ZDHHC13, CENPM, H4C2, SPTBN2, ECE2, H2AC12, SUV39H2, UHRF1, LCTL, NUF2, CEP55, H2AC15, H4C13, PM20D2, ZNF587, FEN1, BCL11A, H4C6, KIF18B, PRC1, KIF11, KNL1, ERCC6L, MKI67, TRIP13, H4C15, KPNA2, NUSAP1, KIF23, H2AC4, ANLN, E2F2, FANCB, H2AC14, DSCC1, HJURP, CCNA2, FANCD2, MCM2, STIL, UBE2S, LARGE2, PARPBP
Column: srep11671-s1.pdf-145-CENPK
Caption: Supplementary Information

Genes (49): H3C6, PTTG1, HELLS, ARHGAP11A, AURKA, KIF14, FOXM1, H2BC3, CDK1, SKA1, KIF4A, CCNB1, CCNE1, KIF2C, BIRC5, BUB1, PRKDC, RAD54B, STIL, ZIC2, TICRR, PCLAF, H2BC15, GINS2, CENPF, AURKB, CENPL, UBE2C, EZH2, MCM4, PMCH, POLQ, GINS1, SAPCD2, TTK, KIFC1, ARHGAP11B, PLK1, RACGAP1, H3C8, TPX2, RAD51AP1, GEN1, CDCA2, ORC6, PCNA, HSPD1, MAD2L1, H2AC17
Column: srep11671-s1.pdf-146-BUB1B
Caption: Supplementary Information

Genes (51): PARPBP, DYDC1, GRIN2A, F13A1, HS3ST2, ABCB5, TEKT1, H2AC8, FGF14, MKI67, ANGPTL5, IGF1, SERPINA3, DYDC2, DEPDC1, NEK2, TRIM59, EFHD1, H3C2, H2AC17, GULP1, CHRM1, CENPM, PRODH, CCNF, MAP2, PRTG, CENPW, DNA2, OR5AK2, CHEK1, RNF212, CFAP77, TOP2A, GTSE1, HAL, H3C10, ENKUR, CENPF, BCL11A, PRUNE2, SPAG6, CXCR2, GHR, C19orf33, AGTR2, LMNB2, H2AC7, APLN, SLC6A20, H3C7
Column: srep11671-s1.pdf-147-HIST1H4A
Caption: Supplementary Information

Genes (48): CLEC4F, PCOLCE2, CEACAM4, AIF1L, KCNA4, KIT, APOD, GLP2R, MACROD2, WDR38, PER3, AMOT, EFR3B, BPI, KCTD14, LDLRAD1, TIMP4, NRG3, ICA1, SLCO4C1, CD163, TTC39A, SPX, PRKAR2B, ENKUR, IRX1, LYPD1, PTPRN2, CFAP300, HYDIN, CNTNAP3, SULT1B1, CR1L, HAS1, DCSTAMP, MME, CFAP126, ATP2C2, KIR2DL2, PDZRN4, IL20RA, KCND3, HSD17B13, PCDHB7, CIMIP2B, PTPRD, CXCL1, COL21A1
Column: srep11671-s1.pdf-148-ACSM3
Caption: Supplementary Information

Genes (48): MYL1, MUC15, SLC44A4, CCL28, PLEKHB1, CFAP43, ALAS2, SYNPO2, EMP1, PLAAT5, DIPK1B, TTC29, TMEM178A, PCDHB4, ITIH5, ARHGAP28, PCDHB2, TTLL7, HID1, EFR3B, EPHA3, PDGFD, DNAI7, DNAAF1, ZDHHC11, RGS18, CSF3, ETV5, SLC7A2, CD22, HYDIN, PPP1R1B, FAM81B, SELE, ERBB4, CCDC178, CACNG4, DNAH6, OR5P2, DMRTA1, AGBL1, PNMA2, SIGLEC1, SLC60A1, RCAN1, IRX3, GOLT1A, CTNNAL1
Column: srep11671-s1.pdf-149-FRMD3
Caption: Supplementary Information

Genes (50): VNN1, SOX5, AJAP1, FN3K, GULP1, NKG7, DNAH7, LRRTM4, DMBT1, MT1H, FOXC2, ADAM29, HYDIN, ARMC3, CEACAM3, TTLL6, HLA-DMB, AGFG2, PAMR1, P2RX7, TSPAN8, C3, P3H2, CNKSR2, CIMAP1C, CSF2, FAM167A, CXCL17, CAPS, FOLR2, MME, KLHL32, SLAIN1, C4B, CACNB2, NEBL, SFRP5, GUCA2B, GARIN5A, CCL21, KLRF1, KIR2DS4, SCML4, PZP, SERPINF2, SERPINA3, KCNB1, ARFGEF3, RPH3AL, ANPEP
Column: srep11671-s1.pdf-150-C13orf30
Caption: Supplementary Information

Genes (47): DTNA, SGSM1, LDLR, THSD7A, OR52N4, LRRC31, GAPT, ADGRL3, CRTAM, NTRK3, TTN, FCAR, SELE, C1QTNF2, DLL4, RXFP4, MAP6, THBD, LOXHD1, HPN, RERGL, VSIG10, NCOA7, RGS9BP, SNCA, DNAH12, NCALD, ARHGAP28, DUOXA1, CH25H, TMEM163, TRNP1, MAPK4, SLC6A12, MME, USP2, GJA5, DLEC1, SLC22A3, ALPK3, CFAP43, SCN1A, S100A10, ALDOB, PTGS2, ID1, CAPN13
Column: srep11671-s1.pdf-151-DOK7
Caption: Supplementary Information

Genes (48): IL7R, ITGAM, CEACAM3, CD68, ITLN1, ADTRP, SLC6A14, KLRK1, CDHR4, SUSD5, TAGLN, MT1B, MYOM2, KCNJ5, DMBT1, ADAM32, GALNT15, ADORA2A, AKNAD1, ARFGEF3, SEMA3G, FRMD4B, RIPOR2, GIMAP4, FAM107B, FBXO40, COL6A5, FGF2, PLBD1, C3, PPP1R9A, DNAH5, TGFB2, NEBL, DACH1, ATF3, PLCH1, FLNC, FAM167A, CYP4V2, SAMD3, KCNJ15, FGA, CYBB, MFAP3L, CRYAB, HLA-DPB1, PKD1L1
Column: srep11671-s1.pdf-152-LDHD
Caption: Supplementary Information

Genes (45): ANK2, NPY1R, DNAI4, TRIM22, GIMAP5, PNMT, SAXO4, MSX1, ARFGEF3, FABP3, TM4SF1, EFR3B, AGPAT4, CD83, ENPP5, DPP4, MSR1, CORO2B, FGGY, ZNF880, AASS, CST7, PARVG, RORB, BAIAP2, CA1, ANO5, ACTG2, LRFN5, CLIP4, ZDHHC11, NR5A2, INPP4B, CD33, ZC3H12B, COBL, DSEL, ZNF521, DNASE2B, TMEM212, TPPP, ETV1, SLITRK2, AGBL1, LDB3
Column: srep11671-s1.pdf-153-ALDH3A2
Caption: Supplementary Information

Genes (48): ITGA3, MACROD2, RUNX1T1, ARHGAP5, HLA-DRB5, KLHL4, ZNF365, SCML4, LRP1, SLC4A5, OR5P3, COBL, CXCL12, RADIL, FRY, P2RY13, ANKFN1, CFAP300, ETS2, SELENOW, BMPER, HTR4, ZNF597, SLC24A4, EDA2R, STK32A, DOCK8, TM4SF1, PPARGC1A, ADGRG4, TMEM255A, HBG1, NLRP6, MLC1, ROPN1L, BMP4, NUDT6, SFTPA2, YPEL1, GPER1, ITGAX, ADCYAP1R1, ARHGEF38, AGTR2, CCRL2, NEBL, DEFA3, CLEC7A
Column: srep11671-s1.pdf-154-MS4A14
Caption: Supplementary Information

Paper: PMC4498179 (part 1 of 3)
